Paper: PMC8062568
Source: Rummagene, which extracts columns of genes from supplementary tables. Genes are given as human symbols even where the study used another organism, and not in the table's order.

Column: 41598_2021_Article_88220.nxml--Gene_symbol
Caption: The study showed 58 differentially expressed proteins (DEPs), including **3**  Quantitative proteomic analysis of 58 differentially expressed proteins, including 32 upregulated and 26 downregulated proteinsIGHV3-7FBLN1IGHV3-49LCN1LRG1FBN1TPP1RS1BTDLGALS3BPIGKV3-11ENO1PSAPA2MAPLP2HRGLUMCHI3L1GAPDHIGHG2CPEIGHV3-30-5RBP3IGHV4-59APOC3SERPINA6HPXAPODAPOHCPAFMPRELID2C4ASOD1APOA2IGKCSERPINA1TGFBIRBP4CFIKNG1ORM2AMBPCHRDL1MFAP4F2APOA1VASNC9APOA4SERPINA3AGTGTF2IRD2IGLV3-9SPARCL1ZGRF1PLGC4B
Genes (50): A2M, AFM, AGT, AMBP, APLP2, APOA1, APOA2, APOA4, APOC3, APOD, APOH, BTD, C4A, C4B, C9, CFI, CHI3L1, CHRDL1, CP, CPE, ENO1, F2, FBLN1, FBN1, GAPDH, GTF2IRD2, HPX, HRG, KNG1, LCN1, LGALS3BP, LRG1, LUM, MFAP4, ORM2, PLG, PRELID2, PSAP, RBP3, RBP4, RS1, SERPINA1, SERPINA3, SERPINA6, SOD1, SPARCL1, TGFBI, TPP1, VASN, ZGRF1
